Paper: PMC10673289
Gene lists read by software from the paper's tables and supplementary files (Rummagene). Names were converted to human gene symbols, whatever the organism studied; row order is not kept.

Column: molecules-28-07501.nxml--Gene_Name
Caption: function of these proteins, as well as the neoplastic dysregulated pathways and biological processes (**Table 2**)  Deregulated DEPs, neoplastic roles, and biological processes expressed in response to JTB downregulation in MCF7 BC cell lineProteins enriched in phenotype of low JTB expression conditionHSPB1/HSP27HSPA4/HSP70/Apg-2MCM6POTEF/POTEACTIN/ACTBACTN1PFN2EEF21KHB/PCK1/PEPCK-C (cytoplasmic isoenzyme)PCK2/PEPCK-M (mitochondrial isoenzyme)FARSB/HSPC173GARS1LARS1RARS1PSMC6CCT2/CCTβCCT3/TRiCIFIT1PTBP1/hnRNP1DDX19AGPITUBA1AUTY/KDM6CNCAM2RHBDD1CSLAMTOR3/MAPKSP1/MP1OGAZNF114PA2G4/EBP1SRMGSTM3NCKAP1/NAP1PRDX3RAB8ARAB8BRAB15RAB35Proteins with downregulated expression in phenotype of low JTB expression conditionTUBB4BCAPN2ELFN2/LRRC62SLC9AR1/NHERF1/ERB50ANXA4YWHAEYWHAZPSMB9/LMP2
Genes (29): GSTM3, RHBDD1, RAB15, OGA, YWHAE, NCAM2, RAB35, DDX19A, ACTN1, GARS1, EEF2, TUBA1A, PSMC6, TUBB4B, LARS1, CS, PFN2, YWHAZ, RAB8B, MCM6, ANXA4, ZNF114, RAB8A, IFIT1, SRM, PRDX3, RARS1, CAPN2, GPI
